Paper: PMC12586936
Source: Rummagene, which extracts columns of genes from supplementary tables. Genes are given as human symbols even where the study used another organism, and not in the table's order.

Column: PHY2-13-e70576.nxml-TABLE_1-Primer
Genes (6): C7 C6 C4A C5 C3 C2
